Paper: PMC4763071 (part 1 of 2)
Source: Rummagene, which extracts columns of genes from supplementary tables. Genes are given as human symbols even where the study used another organism, and not in the table's order.

Column: pone.0149702.s003.xlsx-DMSO-8d_Vs_Con-Sheet_S1_Differnetially_expressed_genes_in_comparison_of_DMSO-8d_vs_Con
Caption: overlapping DEGs, expression of 298 genes were up-regulated and that of 86 genes down-regulated (**S1 File**)  Differential expressed genes associated with PDH susceptibility to DHBV infection.(XLSX)  Click here for additional data file
Genes (2177): A2M, A2ML1, AAMP, AASS, AATF, ABAT, ABCB1, ABCB4, ABCC10, ABCC3, ABCC4, ABCC9, ABCD4, ABCE1, ABCG1, ABHD12B, ABHD17C, ABHD6, ABI1, ABL2, ABLIM1, ABLIM2, ABRACL, ABRAXAS1, ABTB1, ABTB3, ACE, ACMSD, ACOX2, ACOX3, ACP2, ACSF2, ACSF3, ACSL3, ACSL6, ACSM3, ACSM4, ACSS1, ACTA2, ACTG1, ACTG2, ACTL6A, ADAM22, ADAM23, ADAM28, ADAM8, ADAMTS1, ADAMTS14, ADAMTS15, ADAMTS5, ADAMTS6, ADAMTS8, ADAP1, ADARB1, ADAT1, ADCY3, ADCY9, ADCYAP1R1, ADGRD1, ADGRG1, ADGRG7, ADH5, ADI1, ADM, ADRA1B, ADRB2, AEBP2, AFAP1L2, AFF1, AFF2, AFG2A, AFG3L2, AFMID, AGA, AGMAT, AGO2, AGO3, AGPAT2, AGR2, AGT, AGTPBP1, AGXT2, AHDC1, AHSG, AK2, AK8, AKAP6, AKT3, ALAD, ALB, ALCAM, ALDH4A1, ALDH9A1, ALG11, ALK, ALKBH4, ALPK2, ALPK3, ALYREF, AMDHD1, AMN, AMOTL2, AMY2A, ANAPC1, ANAPC13, ANAPC5, ANGPTL3, ANGPTL4, ANK2, ANK3, ANKH, ANKRD10, ANKRD50, ANKS6, ANLN, ANO10, ANO7, ANP32E, ANXA10, ANXA13, ANXA2, ANXA5, ANXA6, AOAH, AOX1, AP1S3, APBA1, APBA2, APMAP, APOB, APOD, APP, AR, ARAP2, ARF4, ARFGEF3, ARFRP1, ARHGAP10, ARHGAP11A, ARHGAP17, ARHGAP19, ARHGAP20, ARHGAP22, ARHGAP31, ARHGEF10, ARHGEF16, ARL5A, ARL6IP1, ARL9, ARPC1A, ARPC5, ARPP21, ARRDC3, ARRDC4, ARSA, ARVCF, ASAP1, ASAP2, ASB1, ASB2, ASB5, ASIC1, ASXL3, ATL1, ATN1, ATP10A, ATP10D, ATP13A2, ATP13A3, ATP1A1, ATP1B3, ATP2A2, ATP5PO, ATP7A, ATP7B, ATP8A1, ATP8A2, ATP9A, ATPAF1, ATPAF2, ATRNL1, ATXN3, AUP1, AXIN2, B3GALT1, B3GALT5, B3GLCT, B3GNT4, B3GNT5, B3GNT7, B4GALNT3, B4GALNT4, B4GALT6, BACE2, BACH2, BAG2, BASP1, BATF3, BBOX1, BCAS1, BCAS3, BCCIP, BCKDHB, BCL2L14, BCL6, BCO1, BDH1, BDH2, BDKRB2, BDNF, BEAN1, BEND4, BET1, BICC1, BICD1, BID, BLTP3A, BLTP3B, BLVRA, BMF, BMI1, BMP7, BMPER, BMPR2, BMS1, BNIP1, BOK, BORA, BRAT1, BRCA1, BRCA2, BRCC3, BRD3, BRIX1, BRPF3, BST1, BTBD7, BTC, BTF3, BTG2, BUD23, BYSL, C1D, C1QBP, C1QTNF2, C2CD2, C2CD2L, C4A, C5, C6, C8B, C8G, C9, CACNA1C, CACNA1E, CACNA1H, CACNA2D1, CACNA2D3, CADM2, CADPS2, CALCR, CAMK1D, CAMKK2, CAPN2, CAPN7, CAPRIN2, CAPSL, CARF, CARMIL1, CASKIN2, CASTOR2, CAT, CAV1, CAVIN1, CAVIN2, CBFA2T2, CBS, CBX2, CC2D2A, CCDC148, CCDC149, CCDC170, CCDC30, CCDC47, CCDC62, CCDC68, CCDC80, CCDC82, CCDC85C, CCDC89, CCDC92, CCL20, CCN2, CCN5, CCNA2, CCNE1, CCNE2, CCNF, CCNG2, CCNI, CCPG1, CCR7, CCT2, CCT4, CCT5, CCT6A, CCT7, CCT8, CD36, CD44, CD81, CD82, CD99, CD99L2, CDA, CDC123, CDC25A, CDC37L1, CDC42SE2, CDCA2, CDH11, CDH2, CDH22, CDK10, CDK12, CDK18, CDKL1, CDR2, CEBPZ, CECR2, CENPC, CENPF, CENPK, CENPU, CEP170, CEP170B, CEP192, CEP250, CERS6, CERT1, CETN3, CFAP44, CFAP57, CFI, CHD1L, CHD5, CHGA, CHID1, CHKA, CHL1, CHN2, CHP1, CHPT1, CHRNA5, CHRNA9, CHST10, CHST11, CHST15, CHST2, CHST5, CHSY3, CIB1, CIMIP2A, CISH, CIT, CKAP2L, CKAP4, CLCN2, CLCN4, CLDN1, CLDN10, CLDN2, CLGN, CLIP1, CLIP4, CLP1, CLSTN3, CMBL, CMKLR2, CMPK1, CMPK2, CNBP, CNDP2, CNKSR2, CNKSR3, CNNM4, CNOT12, CNTLN, CNTN4, CNTNAP2, CNTNAP5, COG1, COG7, COL18A1, COL19A1, COL1A1, COL1A2, COL26A1, COL4A1, COL4A2, COL4A6, COL5A1, COL5A2, COL6A2, COL6A6, COMMD1, COMMD10, COMT, COQ3, COQ5, CORO2A, CORO6, CPA1, CPE, CPEB4, CPM, CPN1, CPQ, CPTP, CREB3L1, CREBRF, CREG1, CRMP1, CRPPA, CRTAC1, CRY2, CSGALNACT2, CSNK1G1, CSNK1G2, CSNK1G3, CSNK2A1, CSRP1, CSTF2, CTBP2, CTBS, CTNNA2, CTPS1, CTSK, CTU2, CUL2, CUTC, CYSTM1, CYTH3, CYYR1, DAAM1, DAB1, DACT1, DAGLA, DAP, DAPK1, DBH, DBT, DCAF12, DCAF13, DCAF5, DCAF6, DCHS1, DCK, DCLK1, DCLK3, DCLRE1A, DCPS, DDAH1, DDIT4, DDX10, DDX17, DDX18, DDX21, DDX24, DDX27, DDX47, DEK, DELE1, DENND6B, DENR, DEPDC5, DEPTOR, DFFB, DGAT2, DGKH, DGKI, DHFR, DHRS11, DHRS3, DHTKD1, DHX58, DIAPH2, DIMT1, DIO1, DIO3, DIP2C, DISC1, DKK3, DLC1, DLGAP1, DLGAP5, DLK2, DLST, DMD, DNAAF10, DNAAF2, DNAAF5, DNAH10, DNAH7, DNAH8, DNAH9, DNAJA3, DNAJB4, DNAJC11, DNAJC2, DNAJC9, DNAL1, DNMT1, DOCK10, DOCK4, DOK4, DOP1A, DOT1L, DPP4, DPP6, DRC3, DSCAM, DSG2, DTNA, DUOX2, DUS3L, DUSP1, DUSP5, DUSP6, DUSP7, DUT, DYNC2I2, DYNC2LI1, DYNLT1, DYTN, DZIP1, E2F6, EAF1, EAF2, EBF2, ECI2, EDA, EDEM1, EDN2, EED, EEF2K, EEIG2, EFCAB5, EFEMP1, EFHC2, EFHD1, EFNB2, EFR3B, EHBP1, EIF2AK3, EIF2D, EIF2S1, EIF2S2, EIF3B, EIF3G, EIF5A2, ELL3, ELMOD1, ELOVL2, ELOVL5, ELP2, ELP6, EMC7, EMC8, EMG1, EMILIN2, EML1, EMP1, ENC1, ENO4, ENOPH1, ENTPD1, ENTPD2, ENTPD5, ENTPD6, ENTREP1, ENTREP3, EOGT, EPAS1, EPB41L3, EPDR1, EPHA1, EPHA2, EPHA5, EPHA6, EPHB2, EPHX1, EPM2A, ERC2, EREG, ERI2, ETAA1, ETNPPL, ETS2, ETV1, EVA1A, EVC, EVC2, EXOC6, EXOSC2, EYA3, EZR, F13A1, F3, F7, F8, FA2H, FABP3, FABP6, FABP7, FADS1, FAH, FAIM, FAM107A, FAM13B, FAM163B, FAM171A1, FAM171B, FAM199X, FAM20C, FAM53A, FAM78A, FAM89A, FANCA, FANCD2, FARS2, FAS, FASTKD4, FASTKD5, FAT2, FAT4, FAXC, FBLIM1, FBLN1, FBLN5, FBN1, FBN2, FBXL20, FBXL3, FBXL7, FBXO25, FBXO42, FBXO5, FBXO7, FBXW4, FCF1, FDPS, FECH, FETUB, FEZ1, FGB, FGD5, FGF13, FGF19, FGF2, FGFBP1, FGGY, FGL1, FGL2, FHDC1, FHIP1A, FHL1, FHL2, FHOD1, FIBIN, FIGNL1, FILIP1, FKBP10, FKBP1B, FKBP4, FKBP9, FLII, FLRT2, FLVCR2, FN3K, FNDC1, FNDC4, FNIP1, FNTA, FOXN3, FOXO3, FOXO4, FRAS1, FREM2, FRMD4A, FRMD5, FRMPD4, FRY, FRZB, FSIP1, FTH1, FTO, FTSJ3, FUCA2, FUNDC1, FURIN, FUT8, FYN, FZD2, FZD3, FZD9, G2E3, G3BP1, G6PC1, GAB2, GABARAPL1, GABPA, GABRA1, GABRA4, GABRA5, GABRR1, GAD1, GALE, GALK2, GALM, GALNT10, GALNT15, GALNT17, GALNT18, GALNT2, GALNT4, GALNT7, GAMT, GAN, GANC, GAR1, GAS2, GAS6, GATA5, GC, GCAT, GCH1, GCHFR, GCN1, GCNT2, GDF10, GEM, GEMIN2, GEMIN6, GFM1, GFOD1, GFUS, GGACT, GGCT, GHITM, GHR, GID4, GINS4, GIP, GK5, GLTP, GM2A, GMNN, GNAI1, GNAL, GNB5, GNG12, GNG4, GNL3, GNPNAT1, GNPTG, GNRH1, GORASP1, GPA33, GPATCH3, GPD1, GPLD1, GPN3, GPR137C, GPR143, GPR158, GPR161, GPR39, GPR68, GPRC5B, GPX3, GPX7, GRB10, GRIA2, GRID1, GRIK4, GRIP1, GRPEL1, GRTP1, GSG1, GSN, GSPT1, GSR, GSTO1, GTF2H2, GTPBP2, GTPBP8, GTSE1, GUCY1A1, GUCY1B1, GXYLT1, GYG2, HABP4, HACD2, HAL, HAS2, HCN2, HDAC10, HDAC7, HDAC8, HDAC9, HDC, HEATR1, HEATR5A, HECTD2, HECW1, HECW2, HELB, HELZ2, HEPH, HFM1, HGD, HHEX, HHIP, HHIPL1, HIBCH, HIC1, HID1, HIGD1A, HIP1, HIVEP2, HIVEP3, HJV, HK1, HKDC1, HMCN2, HMGA2, HMGB3, HMGN3, HMOX1, HMOX2, HNF1B, HNF4A, HNRNPLL, HNRNPM, HOMER2, HOMER3, HPCAL1, HPRT1, HPSE, HRG, HRH3, HS3ST4, HSD11B2, HSD17B3, HSF2BP, HSPA14, HSPA9, HSPB7, HSPB8, HSPH1, HTR1D, HTR2A, HTRA1, HTRA3, HYCC1, HYOU1, ICA1, ICOSLG, ID2, IDH3A, IDNK, IFT140, IFT172, IFT56, IFT57, IGF1, IGF2, IGF2BP1, IGF2BP3, IGFBP4, IGFBP5, IGFBP7, IGSF10, IGSF21, IGSF5, IGSF9B, IL10RB, IL15, IL18, IL1RAP, IL21R, IL22RA1, IL4R, INKA2, INPP5B, INPP5F, INTS14, INTS6, INTU, IPO11, IPO7, IQCB1, IQSEC1, IQSEC3, IRF8, IRS2, ITFG2, ITGA1, ITGA6, ITGA8, ITIH3, ITPKB, ITPR2, JADE1, JAG2, JAKMIP2, JAM3, JARID2, JUP, KANSL2, KARS1, KAT2A, KBTBD11, KCNAB1, KCNB1, KCND3, KCNF1, KCNIP1, KCNIP2, KCNJ8, KCNK1, KCNK12, KCNK13, KCNMA1, KCNQ1, KCNT2, KCTD19, KCTD21, KCTD6, KDELR3, KDSR, KHDRBS3, KIAA0319, KIAA1549L, KIF1A, KIF26A, KIF26B, KIF2C, KIF5C, KIFBP, KLC1, KLF11, KLF12, KLF13, KLF15, KLF2, KLF5, KLF6, KLF7, KLHDC1, KLHDC7A, KLHL14, KLHL23, KLHL24, KLHL25, KLHL29, KLHL34, KLHL8, KMO, KNL1, KPNB1, KSR1, KYAT1, L3MBTL2, LAMA4, LAMA5, LAMB2, LAMC2, LAMP3, LAMP5, LAP3, LARGE1, LDHA, LEKR1, LGI2, LIMS2, LIPG, LIPT1, LMCD1, LMNB1, LMO7, LMOD1, LMOD2, LMOD3, LONP1, LOX, LOXL1, LOXL3, LPAR3, LPCAT1, LPP, LRATD2, LRP11, LRP1B, LRP8, LRPPRC, LRRC26, LRRC32, LRRC39, LRRC43, LRRC49, LRRC8C, LRRFIP1, LRRFIP2, LRRK1, LSG1, LSMEM1, LSP1, LTC4S, LTV1, LUC7L2, LYAR, LYPD1, LYPD6, LZTS1, MAEA, MAFF, MAFG, MAFK, MAGI2, MAGOH, MAK, MAK16, MAML2, MAN1C1, MAN2A2, MAN2B2, MANBA, MANEA, MAOB, MAP1A, MAP1B, MAP1LC3B, MAP2, MAP2K2, MAP2K6, MAP3K14, MAP3K4, MAP3K7CL, MAP3K9, MAP9, MAPK11, MAPK12, MAPK15, MAPK8, MAPK8IP3, MAPT, MARCKSL1, MARVELD3, MASP1, MAST2, MAST4, MATCAP2, MATK, MB, MBD2, MBTPS2, MCAM, MCCC1, MCEE, MCF2, MCF2L, MCM2, MCM6, MCRIP2, MCU, MDK, MDN1, ME1, ME2, MEAK7, MED12L, MED24, MED8, MEF2A, MEI1, MEIS1, MELTF, MEST, METRNL, METTL21C, MFAP2, MFAP3L, MFAP5, MFSD11, MGAT4A, MGAT4B, MGME1, MGST3, MICAL3, MIF4GD, MINDY2, MINDY4, MIPOL1, MIS18BP1, MITD1, MIX23, MKNK1, MKNK2, MLEC, MLLT3, MLXIP, MMD, MMEL1, MMP11, MMP16, MMP2, MMRN2, MOCS1, MOGAT1, MOK, MORC3, MOSPD1, MOV10, MPDZ, MPHOSPH10, MPP4, MPP7, MPPE1, MPPED2, MPST, MRC2, MREG, MRPL1, MRPL15, MRPL23, MRPL28, MRPL30, MRPL32, MRPL46, MRPL47, MRPL48, MRPL54, MRPL55, MRPL58, MRPS15, MRPS22, MRPS23, MRPS31, MRS2, MRTFA, MRTO4, MSANTD3, MSL1, MSRB3, MT-ATP6, MT-ATP8, MT-CO3, MT-ND1, MT-ND2, MT-ND3, MT-ND4, MT-ND4L, MT-ND5, MTA3, MTCL1, MTCL3, MTFP1, MTFR1, MTHFS, MTMR14, MTR, MUTYH, MXD4, MXRA5, MXRA7, MYB, MYBL2, MYC, MYD88, MYO1B, MYO1C, MYO5C, MYO7B, MYOM1, MYOM3, NAA15, NABP1, NACA, NADK, NAMPT, NAPEPLD, NAT10, NBEA, NBR1, NCAM1, NCDN, NCEH1, NCKAP5, NCOA4, NDC1, NDC80, NDUFS7, NEDD4L, NEMP1, NETO2, NEXMIF, NF2, NFATC3, NFIB, NFKBIA, NFS1, NHP2, NHS, NIBAN1, NID1, NIP7, NIPA1, NIPAL4, NISCH, NIT2, NKRF, NLE1, NLGN3, NLGN4X, NMNAT2, NMRK1, NOB1, NOC2L, NOC3L, NOC4L, NOD1, NOL10, NOL12, NOL6, NOLC1, NOM1, NOMO2, NOP14, NOP16, NOP2, NOP58, NPAS2, NPAS3, NPHP3, NPLOC4, NPM1, NPM3, NPTX2, NQO1, NR2C1, NR3C1, NRBP2, NRCAM, NREP, NRF1, NRG4, NRGN, NRSN1, NRTN, NRXN3, NSA2, NSFL1C, NSMF, NSUN3, NSUN4, NT5C1B, NT5DC3, NT5E, NUAK2, NUBP2, NUBPL, NUCLEOLIN, NUDT16L1, NUDT4, NUDT5, NUP155, NUP160, NUP210, NUP58, NUSAP1, NXT2, OAT, OBSL1, OCSTAMP, ODAD4, ODC1, OFD1, OGA, OGDHL, OLFML2A, OLFML3, OMA1, OPHN1, OSBPL3, OSBPL5, OSBPL6, OTUD1, OTUD3, OTUD6B, OTUD7B, OXCT1, OXSR1, P3H2, P3H3, P4HA2, PA2G4, PAAF1, PABIR2, PABPC4, PACS2, PACSIN2, PAH, PAK3, PAK5, PALD1, PALLD, PALM2AKAP2, PAM, PANX2, PARD6B, PARM1, PARP4, PARVA, PARVB, PARVG, PASK, PATJ, PATZ1, PCBP3, PCDH19, PCDHAC2, PCMTD1, PCMTD2, PCNX2, PCYOX1L, PCYT1B, PDCD11, PDCD2L, PDCD4, PDCL3, PDE10A, PDE12, PDE7A, PDE8B, PDGFA, PDGFRL, PDIA2, PDK1, PDK4, PDLIM4, PDSS1, PDXDC1, PDZRN4, PECR, PES1, PEX1, PFDN1, PFDN5, PFKFB2, PFKFB3, PFKL, PGAM1, PGAM5, PGAP6, PGBD5, PGM2, PGM3, PGRMC2, PHB2, PHF19, PHKA1, PHKG1, PHLDA2, PHLDB1, PHLPP1, PHTF1, PHTF2, PHYH, PHYHIPL, PICALM, PID1, PIDD1, PIGA, PIGC, PIGL, PIGY, PIK3AP1, PIK3C2G, PIK3IP1, PIK3R1, PIK3R3, PINK1, PISD, PITPNM2, PITPNM3, PITX2, PITX3, PKD2, PKDCC, PKHD1, PKIA, PKNOX2, PKP1, PKP2, PLA2G15, PLA2G4A, PLA2G4B, PLA2G7, PLAT, PLBD2, PLCE1, PLCG1, PLCXD2, PLEKHA2, PLEKHA3, PLEKHA6, PLEKHB2, PLEKHG1, PLEKHH2, PLEKHN1, PLK2, PLK3, PLPP1, PM20D2, PMM1, PNLDC1, PNO1, PNPLA6, PODXL2, POLD3, POLE2, POLL, POLR1A, POLR1F, POLR3B, POLR3D, PON2, POP1, POPDC1, PPA1, PPA2, PPARGC1A, PPIF, PPIH, PPM1J, PPM1K, PPP1R16B, PPP1R1C, PPP1R3B, PPP1R3C, PPP1R9B, PPP2R2B, PPP2R2C, PPP2R3A, PPP3CA, PPP3CC, PPP4R4, PPRC1, PPT1, PRDM4, PRDX1, PRELID3B, PREP, PRICKLE1, PRICKLE2, PRKAR1B, PRKCA, PRKCE, PRKD1, PRKG1, PRKN, PRKX, PRMT3, PRMT7, PRORP, PROS1, PROSER2, PROX1, PROZ, PRPF4, PRPSAP2, PRR5, PRRC1, PRSS35, PRTFDC1, PRUNE2, PSAP, PSD, PSD3, PSMA3, PSMA7, PSMB1, PSMB2, PSMB4, PSMC1, PSMD1, PSMD11, PSMD12, PSMD14, PSMD2, PSMD3, PSMD6, PTGER2, PTGER3, PTGFR, PTGFRN, PTGR1, PTPDC1, PTPN13, PTPN3, PTPRM, PTPRN2, PTPRO, PTX3, PUM3, PUS7L, PUSL1, PWP1, PXDN, PXYLP1, PYGO1, PYROXD2, QPCT, QSOX1, QTMAN, RAB11FIP4, RAB11FIP5, RAB21, RAB23, RAB26, RAB27B, RAB39B, RAB3B, RAB3IL1, RAB3IP, RABGGTB, RAC3, RACK1, RAD17, RAI14, RALGAPA1, RALGDS, RALY, RAMP2, RAN, RANBP1, RANBP17, RAPGEF2, RAPGEF3, RASA3, RASGEF1A, RASSF6, RB1, RBBP7, RBBP8, RBFOX3, RBM19, RBM22, RBM34, RBP4, RBP7, RBPJL, RBSN, RCAN2, RCL1, RCN1, RCOR3, RDH12, RECK, REEP2, REEP5, REEP6, RELN, RERG, RERGL, RESF1, RETREG1, RFWD3, RFX2, RGL1, RGMA, RGS10, RGS12, RGS8, RHEB, RHOB, RHOBTB1, RIC3, RIGI, RILPL1, RIMKLB, RIMS1, RIMS2, RIMS3, RIOK1, RIPK2, RIPOR1, RNF11, RNF122, RNF145, RNF150, RNF157, RNF180, RNF2, RNF216, RNF25, RNF43, RNFT2, RNPEPL1, ROR1, RPA2, RPF2, RPL12, RPL13, RPL15, RPL22, RPL22L1, RPL23, RPL23A, RPL24, RPL3, RPL30, RPL35A, RPL37, RPL37A, RPL4, RPL7, RPL7A, RPN1, RPRD1A, RPS12, RPS13, RPS15A, RPS20, RPS27A, RPS6KA3, RPS6KA5, RPS6KB1, RPS8, RPTOR, RRAD, RRAS2, RRP12, RRP15, RRP1B, RRP7A, RSAD2, RSL1D1, RSL24D1, RSPH10B, RUBCN, RUFY2, RUVBL1, RYBP, RYR3, S1PR4, SACK1G, SACK1H, SACS, SAMD12, SAMD9, SAMD9L, SAMHD1, SAPCD2, SARM1, SAT1, SBK1, SCAF11, SCAF8, SCARB1, SCD5, SCG2, SCG3, SCG5, SCIN, SCLT1, SCN2A, SCN4B, SCN8A, SCRN1, SCUBE3, SDAD1, SDCCAG8, SEC13, SEC31A, SELENOP, SEMA3C, SEMA3E, SEMA3G, SEMA6A, SEMA6D, SERBP1, SERHL2, SERINC2, SERPINB1, SERPINB12, SERPINC1, SERPIND1, SERPINE2, SERPINF1, SERPINF2, SERTAD4, SERTM1, SESN1, SESN3, SF3B3, SFMBT2, SGCB, SGCE, SGCG, SGK3, SH2D4A, SH3BGRL, SH3BP2, SH3BP4, SH3BP5, SH3GL2, SH3GL3, SH3GLB2, SH3PXD2A, SH3TC1, SH3TC2, SHISA2, SHROOM2, SHROOM3, SINHCAF, SIPA1L2, SIX4, SKAP2, SKP1, SLC10A4, SLC12A2, SLC13A3, SLC16A1, SLC16A5, SLC16A6, SLC16A7, SLC17A9, SLC18A2, SLC18B1, SLC19A1, SLC22A13, SLC22A2, SLC22A23, SLC23A2, SLC25A15, SLC25A16, SLC25A17, SLC25A29, SLC25A32, SLC25A33, SLC25A37, SLC25A47, SLC25A48, SLC25A5, SLC25A6, SLC26A9, SLC29A1, SLC29A3, SLC2A10, SLC2A12, SLC2A2, SLC2A3, SLC2A9, SLC30A10, SLC31A1, SLC34A1, SLC34A2, SLC35C1, SLC35D4, SLC35F4, SLC35G1, SLC38A4, SLC38A6, SLC39A10, SLC39A8, SLC3A1, SLC43A2, SLC4A4, SLC4A7, SLC5A10, SLC5A9, SLC66A2, SLC6A2, SLC6A6, SLC75A1, SLC7A1, SLC7A2, SLC9A5, SLC9B2, SLCO4A1, SLCO5A1, SLFN5, SLIT3, SLX4, SMAD1, SMAD5, SMARCA1, SMARCA5, SMARCD3, SMC1B, SMS, SMYD2, SMYD3, SNAPC5, SNRNP200, SNRPE, SNRPF, SNRPG, SNX19, SNX2, SNX4, SNX8, SOBP, SOD3, SORBS2, SORCS1, SORCS2, SORCS3, SORD, SOWAHA, SOWAHD, SOX4, SPAG1, SPAG16, SPAG17, SPARC, SPATS2L, SPECC1, SPEF2, SPNS2, SPO11, SPP1, SPR, SPRY1, SPSB3, SPTLC3, SPTSSA, SRCIN1, SRF, SRGAP2, SRM, SRPK2, SRRM4, SRSF5, SSPN, SSRP1, SSTR1, SSX2IP, ST14, ST3GAL1, ST3GAL4, ST3GAL6, ST6GALNAC3, ST6GALNAC5, ST8SIA6, STARD13, STAU2, STIMATE, STK32C, STK39, STMN4, STOM, STOML2, STON1, STOX1, STS, STXBP4, STXBP5L, SUB1, SUCLA2, SULF1, SUMF1, SUPV3L1, SURF6, SUSD1, SUSD3, SVIL, SYCP3, SYN2, SYNCRIP, SYNE1, SYNE2, SYNM, SYNPO, SYNPO2L, SYT14, SYTL1, SYTL2, SYTL3, TACC1, TAF1B, TAF1D, TAF4B, TAF9, TAGLN2, TANC2, TANGO6, TAPT1, TAX1BP3, TBC1D13, TBC1D4, TBC1D7, TBC1D8, TBCA, TBK1, TBL3, TC2N, TCF7, TCOF1, TCP1, TCTN3, TDRP, TEAD4, TECR, TEKT1, TEKT3, TENM2, TENM3, TEX11, TFAP2C, TFB2M, TFDP2, TFPI, TGFB2, TGFBI, TGFBR2, TGM2, TGM4, TGS1, THBS1, THBS2, THBS3, THBS4, THEMIS, THG1L, THNSL1, THOC5, THOP1, THRB, THSD7B, THUMPD2, TIAM1, TICAM1, TIMM9, TIMP2, TKT, TLCD1, TLDC2, TLL1, TLR7, TM4SF1, TM4SF4, TM6SF1, TM6SF2, TMCC2, TMED5, TMEM117, TMEM123, TMEM164, TMEM184A, TMEM200A, TMEM209, TMEM220, TMEM229B, TMEM231, TMEM43, TMEM51, TMEM52, TMEM63C, TMEM70, TMEM79, TMEM9, TMOD1, TMOD2, TMPO, TMTC2, TNC, TNFAIP3, TNFRSF4, TNFRSF6B, TNFSF15, TNFSF8, TNK2, TNNC1, TNNI3K, TNR, TNS4, TOB1, TOE1, TOGARAM1, TOP1MT, TOR1A, TOR3A, TP53I11, TP53I3, TP53INP1, TP53RK, TPM4, TPT1, TPX2, TRADD, TRAF1, TRAF2, TRAPPC2L, TRIB1, TRIB2, TRIL, TRIM14, TRIM2, TRIM24, TRIM3, TRIM41, TRIM47, TRIM63, TRIM67, TRIO, TRMT5, TRMU, TRNT1, TRPA1, TRPC1, TRPC4, TRPM6, TRUB1, TSC22D1, TSHZ3, TSKU, TSLIG3B, TSNARE1, TSPAN13, TSPAN2, TSPAN7, TSR1, TTBK1, TTC14, TTC27, TTC28, TTC38, TTC39C, TTC8, TTF1, TTF2, TTK, TTLL11, TTLL7, TTPAL, TUB, TUBB4B, TUBG1, TULP4, TXN, TXNIP, TXNRD1, TYMS, UAP1L1, UBA5, UBASH3B, UBE2E1, UBE2J2, UBE2QL1, UBXN6, UCHL1, UCK2, UCKL1, UGDH, UGP2, UGT1A8, UGT2A1, UHRF2, UMODL1, UNC50, UNC5C, UNC79, UNC80, UNC93A, UPF3A, UPP2, UPRT, UQCC2, URB1, URB2, UROC1, USH1C, USP1, USP14, USP18, USP28, USP31, USP35, USP53, UST, UTP11, UTP14A, UTP15, UTP18, UTP20, UTP23, UTP3, UTP4, VASH1, VAV3, VBP1, VCAN, VCL, VEGFD, VGLL3, VIM, VMP1, VOPP1, VPS26C, VSTM4, VWA3A, VWA3B, WASF1, WASF2, WDR1, WDR12, WDR17, WDR19, WDR36, WDR43, WDR47, WDR55, WDR75, WDR77, WDR81, WDR91, WEE1, WEE2, WFIKKN1, WHAMM, WLS, WNK2, WNT4, WNT5B, WNT8B, WRNIP1, WSB1, WWOX, WWP1, XBP1, XPC, XPO5, XRCC5, XYLB, XYLT1, YBX3, YPEL1, YPEL2, ZBTB2, ZBTB21, ZBTB24, ZC4H2, ZDHHC15, ZDHHC2, ZEB1, ZFAND4, ZFC3H1, ZFYVE19, ZHX1, ZMYND19, ZNF276, ZNF462, ZNF469, ZNF622, ZNF704, ZNF804B, ZNF821, ZNF839, ZNHIT6, ZNRF1, ZNRF2, ZSWIM5, ZZEF1
